Paper: PMC7320185
Source: Rummagene, which extracts columns of genes from supplementary tables. Genes are given as human symbols even where the study used another organism, and not in the table's order.

Column: 41598_2020_67001_MOESM8_ESM.xlsx-S6a_LocusCompare_col_prob_0_1-Unnamed_4
Caption: probability of > 0.01, we identified 24 genes related to 16 loci (Supplementary Table **S6**)  Supplementary Table S6
Genes (20): ABO, C12orf43, CARF, DDX59, DHODH, FAM117B, GGCX, HHIPL1, ICA1L, IL6R, JCAD, LIPA, LMOD1, MORF4L1, MRAS, NBEAL1, PHACTR1, PSRC1, TCF21, VAMP5

Column: 41598_2020_67001_MOESM8_ESM.xlsx-S6b_LocusCompare_full_results-Unnamed_3
Caption: probability of > 0.01, we identified 24 genes related to 16 loci (Supplementary Table **S6**)  Supplementary Table S6
Genes (27): ABO, C12orf43, CARF, CELSR2, DDX59, DHODH, EIF6, FAM117B, GGCX, HHIPL1, ICA1L, IL6R, JCAD, LIPA, LMOD1, MAP3K11, MORF4L1, MRAS, NBEAL1, PHACTR1, PSRC1, SORT1, SRR, TBXAS1, TCF21, TRIP4, VAMP5

Column: 41598_2020_67001_MOESM4_ESM.xlsx-S2a_Passed_both_SMR_and_HEIDI-Unnamed_16
Caption: and PHEIDI ≥ 0.001. Full results of SMR/HEIDI analysis are presented in Supplementary Table **S2**  Supplementary Table S2
Genes (70): ABO, ADAMTS7, ALDH2, ARL3, ATP1B1, CAMSAP2, CARF, CARM1, CELSR2, COQ5, CTSH, CTSW, DDX59, DHODH, DHX38, EDEM2, EIF6, ERP29, ESYT3, FAM117B, FES, FIBP, FURIN, GGCX, GNLY, GUCY1A1, HP, ICA1L, IFIT1, IFIT5, IL6R, IPO9, JCAD, KANK2, KCNE2, KLHDC10, LIPA, LMOD1, LPA, LPL, MAN2A2, MAP3K11, MAPKAPK5, MORF4L1, MRAS, MRPS6, NBEAL1, NME7, NME9, NT5C2, OASL, PDGFD, PECAM1, PEMT, PHACTR1, PKD1L3, PSMA5, PSRC1, SH2B3, SIPA1, SLC68A1, SMARCA4, SREBF1, SURF1, TCF21, TMEM116, TRPC4AP, USP39, VAMP5, VAMP8

Column: 41598_2020_67001_MOESM4_ESM.xlsx-S2b_Results_all-Unnamed_14
Caption: and PHEIDI ≥ 0.001. Full results of SMR/HEIDI analysis are presented in Supplementary Table **S2**  Supplementary Table S2
Genes (1007): A4GNT, AACS, AAR2, ABCG5, ABCG8, ABI2, ABO, ABR, ACAD10, ACADS, ACAT2, ACE, ACP5, ACSBG1, ACSL6, ACSS2, ACTA2, ACTN3, ACTR1A, ADAM15, ADAMTS13, ADAMTS7, ADAMTSL2, ADAR, ADCY10, ADTRP, AFF4, AGPAT4, AHCY, AHCYL1, AHCYL2, AK8, AKNAD1, ALDH2, ALDH8A1, ALKBH5, ALS2, AMIGO1, AMPD2, ANAPC5, ANAPC7, ANGPTL6, ANGPTL8, ANKRD10, ANKRD22, ANKRD34C, AP1G1, AP1M2, AP3S2, AP5B1, APOB, AQP10, ARHGAP10, ARHGAP26, ARHGEF7, ARL2, ARL3, ARL8A, ARMC8, ARMH3, ARPC3, AS3MT, ASCL5, ASIP, ATG2A, ATG4D, ATOH8, ATP1B1, ATP2A2, ATP5MK, ATP5PO, ATP6V1B2, ATP8B2, ATPAF2, ATXN1L, ATXN2, ATXN7L2, BANF1, BATF2, BBS1, BCL11B, BCL7A, BEGAIN, BICDL1, BLM, BLZF1, BMPR2, BORCS7, BRAP, BRD3, BRD3OS, BRI3BP, BRMS1, BTBD9, C11orf68, C12orf43, C19orf38, C2orf68, C8A, C8B, CABP1, CACFD1, CACNA1S, CALB2, CALHM1, CALHM2, CALHM3, CAMKK2, CAMKMT, CAMSAP2, CAPG, CAPN1, CARF, CARM1, CARS2, CATSPER1, CCDC144A, CCDC159, CCDC181, CCDC47, CCDC63, CCDC85B, CCDC85C, CCDC87, CCNI2, CCNK, CCS, CD248, CD28, CD79B, CD83, CDC37, CDC42BPG, CDC42EP2, CDCA5, CDK15, CDKN2A, CDKN2B, CDKN2D, CEL, CELSR2, CEP250, CEP41, CEP70, CEP95, CFAP251, CFAP276, CFAP77, CFL1, CH25H, CHMP3, CHRNA3, CHRNA5, CHRNB2, CHRNB4, CHST4, CHTOP, CIB1, CIB2, CIT, CKS1B, CLCC1, CLDN18, CLIC6, CLK2, CLUH, CMTR2, CNBD2, CNIH2, CNN1, CNNM2, COL17A1, COL4A1, COL4A2, COL5A3, COPB2, COPG2, COPS3, COQ5, COX6A1, CPA1, CPA2, CPA4, CPA5, CPNE1, CRABP1, CREB3L4, CRK, CRTC2, CRTC3, CRYZL1, CSF1, CSGALNACT1, CSGALNACT2, CSRP1, CST6, CTLA4, CTSF, CTSH, CTSO, CTSW, CUEDC2, CUX2, CXCL12, CYB561, CYB561D1, CYP17A1, CYP20A1, CYP46A1, DAAM2, DBH, DBR1, DCAF6, DCAF7, DCHS2, DCST1, DCST2, DCUN1D5, DDX31, DDX42, DDX5, DDX59, DEGS2, DENND4B, DEPP1, DHODH, DHX37, DHX38, DMRTA1, DNAH6, DNAJA4, DNAJC28, DNM2, DNMT1, DOCK6, DONSON, DPF2, DPH1, DPM3, DPP3, DPT, DRAP1, DRC3, DRG2, DYNC2H1, DYNC2LI1, DYNLL1, DYNLRB1, DZIP1L, ECSIT, EDEM2, EDN1, EDNRA, EEIG2, EFEMP2, EFNA1, EFNA3, EFNA4, EHBP1L1, EHD1, EIF1AD, EIF2S2, EIF3G, EIF6, ELAPOR1, ELAVL3, ELF3, ELMOD3, ELOF1, ELOVL3, EML1, ENTREP3, EPB41L1, EPOR, EPS8L3, ERGIC3, ERN1, ERP29, ESYT3, EVL, EVPLL, EYA4, F5, FAIM, FAM117B, FAM163B, FAM216A, FAM89B, FAS, FAU, FBXL12, FBXL15, FBXW10, FDPS, FDX2, FES, FGA, FGB, FGF1, FGG, FIBP, FIRRM, FLAD1, FLCN, FLII, FLT1, FLT3, FNDC1, FNDC7, FNIP1, FOSL1, FOXL2, FOXO3B, FRMD8, FTSJ3, FURIN, FXYD4, FYB2, FZD7, GAL3ST3, GART, GATAD2B, GATC, GBA1, GBF1, GBGT1, GCN1, GDF5, GDF7, GDF9, GDPGP1, GFI1B, GFOD1, GGCX, GGT7, GH1, GID4, GLO1, GLP1R, GNA13, GNAI3, GNAT2, GNLY, GPHA2, GPN3, GPR161, GPR25, GPR37L1, GPR61, GPSM2, GSS, GSTM1, GSTM2, GSTM3, GSTM4, GSTM5, GTF3A, GTF3C4, GTF3C5, GUCY1A1, GUCY1B1, HAAO, HACD4, HAX1, HCN3, HDDC3, HECTD4, HENMT1, HHIPL1, HIC1, HIPK2, HIVEP1, HNF1A, HNRNPF, HP, HPD, HPR, HPS6, HS1BP3, HSPA4, HVCN1, HYDIN, HYKK, ICA1L, ICAM1, ICAM2, ICAM3, ICAM5, ICOS, IDH2, IDH3A, IFIT1, IFIT1B, IFIT2, IFIT3, IFIT5, IFNAR1, IFNAR2, IFNGR2, IGF2R, IGFN1, IL10RB, IL13, IL4, IL6R, ILF2, ILF3, IMMT, INA, INAVA, ING1, INPP5K, INTS10, INTS3, IPO9, IQGAP1, IREB2, IRF1, IRS2, IST1, ITCH, ITSN1, JCAD, JTB, KANK2, KAT5, KCMF1, KCNC4, KCNE1, KCNE2, KCNIP2, KCNK16, KCNK17, KCNK5, KCNK7, KCNN3, KDM2B, KDM3A, KDM5B, KDM7A, KEAP1, KIF14, KIF20B, KIF21B, KIF3A, KIF6, KIFAP3, KLC2, KLF14, KLHDC10, KLHL9, KRI1, KRTCAP2, LAD1, LAMTOR5, LAPTM4A, LDAH, LDB1, LDLR, LEAP2, LGALS9C, LGR6, LIMD2, LINGO1, LIPA, LIPF, LIPJ, LIPM, LIPN, LLGL1, LMOD1, LNX2, LPA, LPL, LRAT, LRPPRC, LRRC37A3, LTAP1, LTBP3, LYZL1, LZTS1, MAJIN, MAN2A2, MAP1LC3A, MAP3K11, MAP3K3, MAP3K4, MAP3K8, MAP4K2, MAP9, MAPKAPK5, MARVELD3, MAT2A, MATN3, MCUR1, MED22, MED9, MEN1, MEST, METTL16, METTL18, MIEF2, MILR1, MINAR1, MKRN1, MLEC, MMP1, MMP10, MMP12, MMP24, MMP24OS, MMP3, MNT, MOCS1, MORF4L1, MORN3, MPC2, MPRIP, MRAS, MRPL11, MRPL18, MRPL35, MRPL4, MRPL49, MRPS22, MRPS6, MSI1, MTAP, MTHFS, MTIF3, MTPAP, MTSS1, MTUS2, MTX1, MUC1, MUS81, MYBPHL, MYH7B, MYL2, MYMK, MYO15A, MYO1C, NAA25, NAALADL1, NAV1, NAXD, NBEAL1, NBPF4, NBPF6, NCOA6, NCOR2, NDUFB9, NEURL1, NFKB2, NFS1, NGRN, NME7, NME9, NOL7, NOLC1, NOP58, NPAS4, NPR1, NPY2R, NR3C1, NR3C2, NR5A2, NRF1, NRXN2, NSMCE2, NT5C2, NT5M, NUP210L, OAS1, OAS2, OAS3, OASL, ODAD3, OGA, OLFM2, OR13A1, ORAI1, OSR1, OVOL1, P2RX4, P2RX7, P2RY11, P4HA2, PACS1, PAFAH1B1, PAN3, PANK1, PARP12, PBXIP1, PCGF6, PCNX3, PDCD11, PDE4A, PDGFD, PDLIM4, PDX1, PECAM1, PELI3, PEMT, PHACTR1, PHETA1, PHF20, PHLDA3, PHLPP2, PIGU, PIK3CB, PIN1, PITPNA, PITX3, PKD1L3, PKLR, PKP1, PLA2G1B, PLD6, PLEKHH2, PLG, PLPP3, PLPPR2, PLRG1, PMFBP1, PMVK, PNLDC1, POLA2, POLG2, POLR1A, POLR1D, POMP, POP5, PPAN, PPM1B, PPP1CC, PPP1R12B, PPP2R5B, PPRC1, PPTC7, PRC1, PREPL, PRKAA2, PRKCSH, PRMT9, PROCR, PROK1, PRPF38B, PRPF8, PRPSAP2, PRR29, PSD, PSD3, PSMA4, PSMA5, PSMC5, PSMD9, PSRC1, PTCD3, PTPN11, PTPN7, PUM2, PXN, PYGM, PYGO2, QTMAN, QTRT1, RAB13, RAB1B, RAB20, RAB35, RAB3D, RABIF, RAD50, RAD9B, RAI1, RALGDS, RALY, RANBP9, RAP1GAP2, RAPGEF6, RAPH1, RASD1, RASGEF1A, RASGRF1, RASGRP2, RASSF4, RAVER1, RBM12, RBM14, RBM15, RBM39, RBM4, RBM46, RBM4B, RCAN1, RCCD1, REEP1, RELA, RET, RETSAT, REXO4, RGL3, RGS9, RHOB, RHOF, RILP, RIN1, RNASEH2C, RNF10, RNF139, RNF181, RNF182, RNF34, RNLS, RNPEP, ROMO1, RPA1, RPH3A, RPL6, RPL7A, RPLP0, RPS12, RPS27, RTN4RL1, RUSC1, S100A1, S100A13, S100A14, S100A16, S100A2, S100A3, S100A4, S100A5, S100A6, S100A7, S1PR2, S1PR5, SAC3D1, SACK1C, SARDH, SART1, SAYSD1, SCAMP3, SCAND1, SCARB1, SCARF1, SCN4A, SCYL1, SCYL3, SDC1, SELE, SELL, SELP, SEMA4B, SEPTIN8, SERPINF1, SERPINF2, SETD1B, SETD3, SETX, SF1, SF3B2, SFR1, SFT2D2, SFTPB, SFXN2, SGK1, SGSM2, SH2B3, SH2D4A, SH2D6, SH2D7, SH3PXD2A, SHC1, SHE, SHFL, SHISA4, SHMT1, SHROOM1, SIPA1, SIRT4, SIRT5, SKIC8, SLC10A7, SLC16A12, SLC16A4, SLC18A1, SLC18B1, SLC19A2, SLC22A1, SLC22A2, SLC22A3, SLC22A4, SLC22A5, SLC25A24, SLC25A29, SLC25A45, SLC25A47, SLC27A3, SLC29A2, SLC2A12, SLC2A6, SLC37A3, SLC39A1, SLC3A1, SLC43A2, SLC44A2, SLC46A3, SLC50A1, SLC5A3, SLC68A1, SLC6A17, SLCO3A1, SLK, SMARCA4, SMARCD2, SMCR8, SMG6, SMIM11, SMKR1, SMO, SMURF2, SMYD4, SNAPIN, SNX15, SNX32, SOD2, SON, SORT1, SOWAHA, SPACA9, SPAG4, SPC24, SPDYC, SPPL3, SPRY4, SPTBN2, SQLE, SREBF1, SRR, SRSF9, ST3GAL5, STAMBPL1, STKLD1, STN1, STRADA, STRIP1, STRIP2, STXBP3, SUCLG1, SUFU, SUMO1, SURF1, SURF2, SURF4, SURF6, SV2B, SVIL, SWSAP1, SYPL2, SYT2, SYVN1, TACO1, TAF13, TAF5, TAT, TATDN1, TBC1D2B, TBC1D7, TBPL1, TBX19, TBXAS1, TCF21, TCF7L1, TCP1, TCTN1, TDO2, TDRD10, TDRD15, TEX2, TEX29, TGOLN2, THADA, THBS3, TIGD3, TIMM17A, TIMM29, TIPRL, TLCD2, TM7SF2, TMED1, TMED3, TMEM116, TMEM120B, TMEM150A, TMEM151A, TMEM167B, TMEM184C, TMEM205, TMEM209, TMEM50B, TMEM9, TMSB10, TNFRSF13B, TNNI1, TNNT2, TNPO3, TOM1L2, TOP3A, TOP6BL, TP53INP2, TPM3, TRABD2A, TRAFD1, TRARG1, TRIAP1, TRIB1, TRIM46, TRIM8, TRPC4AP, TSC1, TSGA10IP, TSPAN16, TSPAN33, TSR1, TTC32, TTF1, TTLL13, TVP23B, TXNL4B, TYK2, UBAP2L, UBE2H, UBE2Q1, UBE2T, UBL4B, UBL5, UNC119B, UNC45A, UQCC1, UQCRQ, USP39, VAMP5, VAMP8, VAV2, VPS29, VPS33B, VPS51, WARS1, WASHC5, WBP1L, WDR12, WDR25, WDR35, WDR47, WDR5, WDR81, WTAP, XCL1, XCL2, YIF1A, YIPF2, YWHAE, YY1, ZBTB7B, ZC3HC1, ZCCHC10, ZDHHC24, ZEB2, ZFHX3, ZFP36L2, ZFPL1, ZGLP1, ZNF136, ZNF19, ZNF20, ZNF22, ZNF23, ZNF239, ZNF281, ZNF287, ZNF32, ZNF433, ZNF438, ZNF439, ZNF440, ZNF441, ZNF485, ZNF487, ZNF491, ZNF572, ZNF624, ZNF625, ZNF627, ZNF653, ZNF69, ZNF700, ZNF710, ZNF763, ZNF774, ZNF821, ZNF823, ZNF844, ZNF878, ZNHIT2, ZNRD2

Column: 41598_2020_Article_67001.nxml--Nearest
Caption: (related to 73 protein-coding genes, 2 pseudogenes, 7 noncoding RNAs, and one uncharacterized probe HS.443**1**)  Genes in 51 CAD-associated loci (±250 kb around the lead SNP) proposed to be causal according to different lines of evidencePLPP3 (PAP2B, PPAP2B)PSRC1IL6RATP1B1DDX59-AS1LMOD1LINC00954APOBABCG8VAMP8TEX41NBEAL1MRASMIR548GGUCY1A1SLC22A4MIR3936HGARHGAP26PHACTR1KCNK5TARIDSLC22A3LPAZC3HC1(NIPA)PARP12SLC18A1TRIB1CDKN2B-AS1 (ANRIL)ABOJCAD(KIAA1462)LINC00841CXCL12LIPABORCS7-ASMTAS3MTPCNX3MIR4693SH2B3 (LNK)ALDH2C12ORF43SCARB1FLT1 (VEGFR1)COL4A2HHIPL1ADAMTS7FURINDHX38SMG6RAI1PECAM1SMARCA4PROCR,MMP24-AS1-EDEM2LINC00310
Genes (33): ABCG8, ABO, ADAMTS7, ALDH2, APOB, ARHGAP26, ATP1B1, COL4A2, CXCL12, DHX38, FURIN, GUCY1A1, HHIPL1, IL6R, KCNK5, LIPA, LMOD1, LPA, MRAS, NBEAL1, PARP12, PCNX3, PECAM1, PHACTR1, PSRC1, RAI1, SCARB1, SLC18A1, SLC22A3, SMARCA4, SMG6, TRIB1, VAMP8

Column: 41598_2020_Article_67001.nxml--Conclusion
Genes (24): ADAMTS7, APOB, ATP1B1, CXCL12, CYP17A1, EDNRA, FLT1, GUCY1A1, HHIPL1, HNF1A, HP, IL6R, JCAD, KCNE2, LIPA, LPL, MRAS, PDGFD, PECAM1, PHACTR1, PROCR, SCARB1, TBXAS1, TRIB1

Column: 41598_2020_67001_MOESM7_ESM.xlsx-S5a_Theta_top-Unnamed_16
Caption: >3. The theta-metric based analysis proposed 39 genes related to 19 loci (Supplementary Table **S5**)  Supplementary Table S5
Genes (30): A4GNT, ADAMTS7, AS3MT, CAMSAP2, CARF, CELSR2, DDX59, DHX38, FAM117B, HP, ICA1L, IL6R, IREB2, KCNE2, LIPA, LMOD1, MAT2A, MORF4L1, MRAS, MRPS6, NBEAL1, PHACTR1, PSMA5, PSRC1, SH3PXD2A, SLC3A1, SORT1, SRR, TMEM116, WDR12

Column: 41598_2020_67001_MOESM7_ESM.xlsx-S5b_Theta_full_results-Unnamed_16
Caption: >3. The theta-metric based analysis proposed 39 genes related to 19 loci (Supplementary Table **S5**)  Supplementary Table S5
Genes (874): A4GNT, AACS, AAR2, ABCG5, ABCG8, ABI2, ABO, ABR, ACAD10, ACADS, ACAT2, ACE, ACP5, ACSBG1, ACSL6, ACSS2, ACTA2, ACTR1A, ADAM15, ADAMTS13, ADAMTS7, ADAMTSL2, ADAR, AFF4, AGPAT4, AHCY, AHCYL1, AK8, AKNAD1, ALDH2, ALKBH5, ALS2, AMIGO1, AMPD2, ANAPC5, ANAPC7, ANGPTL6, ANGPTL8, ANKRD10, ANKRD22, AP1G1, AP1M2, AP5B1, APOB, AQP10, ARHGAP10, ARHGAP26, ARHGEF7, ARL3, ARL8A, ARMC8, ARMH3, ARPC3, AS3MT, ASCL5, ATG4D, ATOH8, ATP1B1, ATP2A2, ATP5MK, ATP5PO, ATP6V1B2, ATP8B2, ATPAF2, ATXN1L, ATXN2, ATXN7L2, BANF1, BATF2, BBS1, BCL7A, BICDL1, BLM, BLZF1, BMPR2, BORCS7, BRAP, BRD3, BRD3OS, BRI3BP, BRMS1, BTBD9, C11orf68, C12orf43, C19orf38, C2orf68, C8A, C8B, CABP1, CACFD1, CACNA1S, CALB2, CALHM1, CALHM2, CAMKK2, CAMKMT, CAMSAP2, CAPG, CAPN1, CARF, CARM1, CARS2, CATSPER1, CCDC144A, CCDC159, CCDC181, CCDC47, CCDC85B, CCDC85C, CCDC87, CCNI2, CCNK, CCS, CD248, CD28, CD83, CDC37, CDC42EP2, CDCA5, CDKN2A, CDKN2B, CDKN2D, CEL, CELSR2, CEP250, CEP41, CEP70, CEP95, CFAP251, CFAP276, CFL1, CH25H, CHMP3, CHRNA3, CHRNA5, CHRNB2, CHRNB4, CHTOP, CIB1, CIB2, CIT, CKS1B, CLCC1, CLDN18, CLIC6, CLK2, CLUH, CMTR2, CNBD2, CNIH2, CNN1, CNNM2, COL4A1, COL4A2, COPG2, COPS3, COQ5, COX6A1, CPA4, CPA5, CPNE1, CRABP1, CRK, CRTC3, CRYZL1, CSF1, CSGALNACT1, CSGALNACT2, CSRP1, CST6, CTLA4, CTSF, CTSH, CTSO, CTSW, CUEDC2, CUX2, CXCL12, CYB561, CYB561D1, CYP17A1, CYP20A1, CYP46A1, DAAM2, DBH, DBR1, DCAF7, DCST2, DCUN1D5, DDX31, DDX5, DDX59, DENND4B, DEPP1, DHODH, DHX37, DHX38, DMRTA1, DNAJA4, DNAJC28, DNM2, DNMT1, DOCK6, DONSON, DPF2, DPH1, DPM3, DPP3, DPT, DRAP1, DRC3, DRG2, DYNC2LI1, DYNLL1, DYNLRB1, DZIP1L, ECSIT, EDEM2, EDN1, EDNRA, EEIG2, EFEMP2, EFNA1, EFNA3, EFNA4, EHBP1L1, EHD1, EIF1AD, EIF2S2, EIF3G, EIF6, ELAPOR1, ELAVL3, ELF3, ELMOD3, ELOF1, ELOVL3, EML1, ENTREP3, EPB41L1, EPOR, EPS8L3, ERGIC3, ERP29, ESYT3, EVL, F5, FAIM, FAM117B, FAM216A, FAM89B, FAS, FBXL15, FDX2, FES, FGF1, FIBP, FIRRM, FLCN, FLII, FNDC1, FNDC7, FNIP1, FOSL1, FOXO3B, FRMD8, FTSJ3, FURIN, FXYD4, FYB2, FZD7, GAL3ST3, GART, GATAD2B, GATC, GBA1, GBF1, GBGT1, GCN1, GDF5, GDF7, GDF9, GDPGP1, GFI1B, GFOD1, GGCX, GGT7, GID4, GLO1, GLP1R, GNAI3, GNAT2, GNLY, GPHA2, GPN3, GPR161, GPR25, GPR61, GPSM2, GSS, GSTM1, GSTM2, GSTM3, GSTM4, GSTM5, GTF3C4, GTF3C5, GUCY1A1, GUCY1B1, HACD4, HAX1, HCN3, HDDC3, HECTD4, HENMT1, HHIPL1, HIC1, HIVEP1, HNF1A, HNRNPF, HP, HPD, HPR, HPS6, HS1BP3, HSPA4, HVCN1, HYDIN, HYKK, ICA1L, ICAM1, ICAM2, ICAM3, ICAM5, ICOS, IDH3A, IFIT1, IFIT1B, IFIT2, IFIT3, IFIT5, IFNAR2, IFNGR2, IGF2R, IGFN1, IL10RB, IL13, IL6R, ILF2, ILF3, IMMT, INA, INAVA, ING1, INPP5K, INTS10, INTS3, IPO9, IQGAP1, IREB2, IRF1, IRS2, IST1, ITCH, ITSN1, JCAD, JTB, KANK2, KAT5, KCMF1, KCNC4, KCNE2, KCNIP2, KCNK17, KCNK5, KCNK7, KDM2B, KDM3A, KDM7A, KEAP1, KIF14, KIF20B, KIF21B, KIF3A, KIF6, KIFAP3, KLC2, KLHDC10, KLHL9, KRI1, KRTCAP2, LAD1, LAMTOR5, LAPTM4A, LDAH, LDB1, LDLR, LEAP2, LGALS9C, LGR6, LINGO1, LIPA, LIPF, LIPJ, LIPN, LLGL1, LMOD1, LNX2, LPA, LPL, LRPPRC, LRRC37A3, LTAP1, LTBP3, LYZL1, LZTS1, MAN2A2, MAP1LC3A, MAP3K11, MAP3K3, MAP3K4, MAP3K8, MAPKAPK5, MARVELD3, MAT2A, MATN3, MCUR1, MED22, MED9, MEN1, METTL16, METTL18, MIEF2, MILR1, MINAR1, MKRN1, MLEC, MMP1, MMP24, MMP24OS, MMP3, MNT, MOCS1, MORF4L1, MORN3, MPRIP, MRAS, MRPL11, MRPL18, MRPL35, MRPL4, MRPL49, MRPS22, MRPS6, MSI1, MTAP, MTPAP, MTSS1, MTUS2, MUS81, MYBPHL, MYH7B, MYL2, MYMK, MYO15A, MYO1C, NAA25, NAALADL1, NAV1, NAXD, NBEAL1, NBPF6, NCOA6, NDUFB9, NEURL1, NFKB2, NFS1, NME7, NME9, NOL7, NOLC1, NOP58, NPAS4, NPR1, NPY2R, NR3C1, NR3C2, NR5A2, NRF1, NRXN2, NSMCE2, NT5C2, NT5M, NUP210L, OAS1, OAS2, OAS3, OASL, ODAD3, OR13A1, ORAI1, OSR1, P2RX4, P2RX7, P2RY11, P4HA2, PACS1, PAFAH1B1, PAN3, PANK1, PARP12, PBXIP1, PCGF6, PCNX3, PDCD11, PDE4A, PDGFD, PDLIM4, PECAM1, PELI3, PEMT, PHACTR1, PHETA1, PHF20, PHLDA3, PHLPP2, PIGU, PIK3CB, PITPNA, PITX3, PKD1L3, PKP1, PLA2G1B, PLD6, PLEKHH2, PLG, PLPP3, PLPPR2, PMFBP1, PNLDC1, POLA2, POLG2, POLR1A, POMP, POP5, PPAN, PPM1B, PPP1CC, PPP1R12B, PPP2R5B, PPRC1, PPTC7, PRC1, PREPL, PRKAA2, PRKCSH, PRMT9, PROCR, PRPF38B, PRPF8, PSD, PSD3, PSMA4, PSMA5, PSMD9, PSRC1, PTCD3, PTPN11, PTPN7, PUM2, PXN, PYGO2, QTRT1, RAB1B, RAB20, RAB35, RAB3D, RABIF, RAD50, RAD9B, RAI1, RALGDS, RANBP9, RAPGEF6, RAPH1, RASD1, RASGEF1A, RASGRF1, RASSF4, RAVER1, RBM12, RBM14, RBM15, RBM39, RBM4, RBM46, RBM4B, RCAN1, RCCD1, RELA, RET, RETSAT, REXO4, RGL3, RHOB, RHOF, RILP, RNASEH2C, RNF10, RNF139, RNF181, RNF182, RNF34, RNLS, RNPEP, ROMO1, RPA1, RPH3A, RPL6, RPL7A, RPLP0, RPS12, RPS27, RTN4RL1, S100A1, S100A13, S100A14, S100A16, S100A3, S100A4, S100A6, S100A7, S1PR2, S1PR5, SAC3D1, SART1, SAYSD1, SCAMP3, SCAND1, SCARB1, SCARF1, SCYL1, SCYL3, SDC1, SELE, SELL, SELP, SEPTIN8, SERPINF1, SETD1B, SETD3, SETX, SF1, SF3B2, SFR1, SFT2D2, SFXN2, SGK1, SGSM2, SH2B3, SH2D4A, SH2D7, SH3PXD2A, SHC1, SHE, SHFL, SHISA4, SHMT1, SHROOM1, SIPA1, SIRT4, SIRT5, SKIC8, SLC10A7, SLC16A12, SLC16A4, SLC18A1, SLC18B1, SLC19A2, SLC22A1, SLC22A2, SLC22A3, SLC22A4, SLC22A5, SLC25A24, SLC25A29, SLC25A45, SLC25A47, SLC27A3, SLC29A2, SLC2A12, SLC2A6, SLC37A3, SLC39A1, SLC3A1, SLC43A2, SLC44A2, SLC46A3, SLC50A1, SLC68A1, SLC6A17, SMARCA4, SMARCD2, SMCR8, SMG6, SMIM11, SMKR1, SMURF2, SMYD4, SNX15, SNX32, SOD2, SON, SORT1, SPACA9, SPAG4, SPC24, SPDYC, SPPL3, SQLE, SREBF1, SRR, SRSF9, ST3GAL5, STKLD1, STN1, STRIP1, STXBP3, SUFU, SUMO1, SURF1, SURF2, SURF4, SURF6, SV2B, SVIL, SWSAP1, SYPL2, SYT2, SYVN1, TACO1, TAF13, TAF5, TAT, TATDN1, TBC1D2B, TBC1D7, TBPL1, TBX19, TCF21, TCF7L1, TCP1, TCTN1, TDO2, TDRD10, TDRD15, TEX2, TEX29, TGOLN2, THADA, THBS3, TIGD3, TIMM17A, TIMM29, TIPRL, TLCD2, TM7SF2, TMED1, TMED3, TMEM116, TMEM120B, TMEM150A, TMEM151A, TMEM167B, TMEM184C, TMEM205, TMEM209, TMEM50B, TMEM9, TMSB10, TNFRSF13B, TNNI1, TNNT2, TNPO3, TOM1L2, TOP3A, TOP6BL, TP53INP2, TPM3, TRAFD1, TRARG1, TRIAP1, TRIB1, TRIM46, TRIM8, TRPC4AP, TSC1, TSPAN16, TSPAN33, TSR1, TTC32, TTF1, TTLL13, TVP23B, TXNL4B, TYK2, UBAP2L, UBE2H, UBE2Q1, UBL4B, UNC119B, UNC45A, UQCC1, UQCRQ, USP39, VAMP5, VAMP8, VAV2, VPS29, VPS33B, VPS51, WASHC5, WBP1L, WDR12, WDR25, WDR35, WDR47, WDR5, WDR81, WTAP, XCL1, XCL2, YIF1A, YIPF2, YY1, ZBTB7B, ZC3HC1, ZCCHC10, ZDHHC24, ZEB2, ZFHX3, ZFP36L2, ZGLP1, ZNF136, ZNF19, ZNF20, ZNF22, ZNF23, ZNF239, ZNF281, ZNF32, ZNF433, ZNF438, ZNF439, ZNF440, ZNF441, ZNF485, ZNF487, ZNF491, ZNF572, ZNF624, ZNF625, ZNF627, ZNF653, ZNF69, ZNF700, ZNF710, ZNF763, ZNF821, ZNF823, ZNF844, ZNF878, ZNHIT2, ZNRD2
